Paper: PMC8164269
Gene lists read by software from the paper's tables and supplementary files (Rummagene). Names were converted to human gene symbols, whatever the organism studied; row order is not kept.

Column: 12943_2021_1374_MOESM1_ESM.xlsx-Sheet1-Unnamed_0
Caption: with a panel of the coding sequence of 102 ENKTL-relevant genes (Additional file: Table **S1**)  Additional file 1: Table S1. 102-gene list for targeted next-generation sequencing
Genes (17): BCL11B, CD58, CDC73, CBLB, ARID2, ALK, B2M, BRAF, BCOR, CD28, BCORL1, ATM, ARID1A, ATR, ARID1B, CARD11, APC

Column: 12943_2021_1374_MOESM1_ESM.xlsx-Sheet1-Unnamed_1
Caption: with a panel of the coding sequence of 102 ENKTL-relevant genes (Additional file: Table **S1**)  Additional file 1: Table S1. 102-gene list for targeted next-generation sequencing
Genes (17): EP300, DDX3X, CIITA, CDKN1B, CUX1, CREBBP, ECSIT, CHD8, CDKN2A, DNM2, CDKN1C, ETV6, CDKN2C, CTCF, CDKN2B, DNMT3A, CTNNB1

Column: 12943_2021_1374_MOESM1_ESM.xlsx-Sheet1-Unnamed_2
Caption: with a panel of the coding sequence of 102 ENKTL-relevant genes (Additional file: Table **S1**)  Additional file 1: Table S1. 102-gene list for targeted next-generation sequencing
Genes (17): JAK1, FBXW7, FAT1, GATA3, GATA2, IRF4, IL7R, JAK2, GNAS, GNA13, IDH2, EZH2, FAS, FLT3, FOXO1, GATA1, IDH1

Column: 12943_2021_1374_MOESM1_ESM.xlsx-Sheet1-Unnamed_3
Caption: with a panel of the coding sequence of 102 ENKTL-relevant genes (Additional file: Table **S1**)  Additional file 1: Table S1. 102-gene list for targeted next-generation sequencing
Genes (17): KMT2D, KMT2C, JAK3, KMT2B, MED12, KDM6A, KIT, MYC, NOTCH2, KMT2A, MTOR, KRAS, NRAS, NPM1, NF1, NOTCH1, MAP2K1

Column: 12943_2021_1374_MOESM1_ESM.xlsx-Sheet1-Unnamed_4
Caption: with a panel of the coding sequence of 102 ENKTL-relevant genes (Additional file: Table **S1**)  Additional file 1: Table S1. 102-gene list for targeted next-generation sequencing
Genes (17): SPEN, POT1, RB1, PIK3CA, RHOA, SETD2, STAT3, PRDM1, PTEN, PHF6, RUNX1, SMARCA4, PTPN2, SMO, RAD21, PDGFRB, PDGFRA

Column: 12943_2021_1374_MOESM1_ESM.xlsx-Sheet1-Unnamed_5
Caption: with a panel of the coding sequence of 102 ENKTL-relevant genes (Additional file: Table **S1**)  Additional file 1: Table S1. 102-gene list for targeted next-generation sequencing
Genes (17): SYK, TCL1A, STIL, TNFAIP3, STAT6, STAT5B, TP63, WT1, TBL1XR1, ZAP70, TP53, SUZ12, TRAF3, STAT5A, TNFRSF14, TP73, TET2
